Paper: PMC11699746
Source: Rummagene, which extracts columns of genes from supplementary tables. Genes are given as human symbols even where the study used another organism, and not in the table's order.

Column: mmc8.pdf-12-Unnamed_0
Genes (7): COL1A1 CCL2 RGS5 WT1 THBS1 ECM1 S100A6

Column: mmc8.pdf-16-Unnamed_2
Genes (7): FGF2 KNG1 TGFB3 AGT SPP1 TGFB1 EGF

Column: mmc8.pdf-16-TGFB
Genes (9): FGF2 TGFB1 EGF MMP9 EDN1 AGT KNG1 PTH SPP1
